Paper: PMC10716120
Gene lists read by software from the paper's tables and supplementary files (Rummagene). Names were converted to human gene symbols, whatever the organism studied; row order is not kept.

Column: 41419_2023_6346_MOESM3_ESM.docx-0-Table_S2-1_Primers_used_in_real_time_PCR_analysis
Caption: qPCR reaction as a template. PIF1 and TERT primer sequencing are available in Table **S2**  Supplementary Table 2
Genes (7): GAPDH HES1 MAZ MCM5 PIF1 POLD1 RAD51D
